Paper: PMC10806268 (part 123 of 167)
Source: Rummagene, which extracts columns of genes from supplementary tables. Genes are given as human symbols even where the study used another organism, and not in the table's order.

Column: mmc5.xlsx-h_all_v2022_1_Hs_symbols-Unnamed_538
Genes (336): ACAD9, ACTC1, ADGRB1, AMBN, ANAPC4, ANGPT1, ANK2, ANKRD53, ANXA2, ARHGEF7, ARL3, ASH1L, ATP6V0B, ATRX, AVPR1B, BDNF, BMP15, BMP4, BRCA1, BRD7, C5, C5AR1, CACNA1G, CACNA2D3, CALM3, CAMK2D, CAPNS2, CARD14, CASP9, CASQ2, CAV1, CAV3, CCDC22, CCDC88B, CCNB2, CCND1, CD3E, CD40LG, CDK5RAP2, CDKL2, CDNF, CENPS, CEP19, CEP290, CEP89, CFAP45, CHIA, CISD2, CNBP, CORO1B, CPLX3, CYFIP2, CYP4V2, DCHS1, DEGS1, DGKZ, DHRS3, DOCK8, DUOX1, DUS3L, EGLN3, EIF2AK3, EIF2B2, EMC10, EQTN, ERCC6L2, EXOC7, FANCM, FIBCD1, FIS1, FLG2, FOXB1, FZD1, FZD3, FZD9, GAD1, GALNS, GAS1, GATA1, GCNT2, GGT7, GIMAP5, GIPR, GLI2, GORASP1, GOT2, GPC3, GPI, GPR3, GRIA4, GRID1, GRIK2, GRIN1, GRK5, GRN, GTF2A1, GUK1, H2BC17, HIP1R, HLA-DRA, HLX, HMGB1, HMOX1, HOOK1, HOXA11, HOXC6, HPCA, HTR4, HTR7, IDH1, IFNK, IFNW1, IFT140, IGF1R, IGFBP5, IL10, IL13, IL18, IL4, IL6, INO80, INPPL1, INSIG2, INSR, ITGA9, JADE3, JAK3, JRK, KCNJ4, KCNQ1, KCTD5, KCTD9, KIAA0319, KLRC1, KMT5C, KPNA7, KRT39, LAMA1, LBH, LCK, LETM1, LGI1, LMAN2L, LMO7, LRP8, LYPD3, MACROH2A2, MAD2L1BP, MAIP1, MAN1A1, MAP2K7, MAP3K10, MAP6, MARK4, MIOS, MLLT1, MLXIPL, MSN, MT-ND3, MT1H, MYF5, MYL11, NANOS3, NDUFA6, NDUFAF4, NEUROG1, NGB, NGF, NME7, NOL10, NOP53, NOTCH1, NOTCH2, NPM1, NPY, NR1H2, NR1H4, NTRK1, NUP133, OR11G2, OR2A14, OR4N2, P2RX7, P2RY2, PAFAH1B1, PARD6B, PARP10, PAX6, PBX1, PCK1, PCLO, PDCD2, PDE4D, PDX1, PGF, PHB1, PHIP, PIK3R1, PIWIL2, PLA2G3, PLCG2, PLD1, PLK1, PNPLA8, POLR1B, POLR2D, POMC, PPARA, PPIH, PPP3R1, PPP6C, PRAMEF5, PRDX1, PRKAB2, PRKCD, PRNP, PRODH2, PROX1, PRPF6, PRR7, PSEN1, PSMB9, PTEN, PTGER4, PTPN1, PTPN12, PTPRR, RAB6A, RAE1, RAP2A, RARB, RARG, RASA1, RASAL2, RBKS, RBM15B, RBM4, RCOR2, RECQL4, REV3L, RFPL1, RGCC, RGS8, RHOG, RIN2, RNF149, RNFT1, RPL18, RPL23A, RPL39, RPS3A, RPUSD3, RRM2B, RS1, RSAD2, RUNX1, RUNX1T1, RWDD3, RXRA, RYR2, S1PR2, SAPCD2, SARNP, SCN4A, SCNN1D, SCT, SCYL2, SERPINB3, SETDB2, SH3GL2, SLAMF1, SLC16A12, SLC41A3, SLC4A4, SLMAP, SLX4, SMAD5, SMO, SMPD3, SOX17, SOX8, SPAST, SPATS2L, SPOCK1, SPTB, SPTLC2, SPTLC3, SS18L1, ST3GAL3, STIM1, STK33, STX4, SVEP1, SYF2, TAF5L, TAF7L, TAOK3, TAS1R1, TDG, TEKT3, TERB1, TGFB2, TGFBR3, TMEM204, TMUB1, TMX3, TNFRSF10B, TOMM20, TOX3, TPCN1, TRAPPC3, TREM2, TRERF1, TRIM39, TSSK1B, TUT1, TWF1, UBQLN1, UGT2A3, UGT8, UMOD, UQCRH, URAD, USP17L3, USP21, VAMP2, VCP, VEGFA, VLDLR, VSIG10L2, WASHC5, WNK1, WNT5A, ZFYVE16, ZNF283, ZNF728

Column: mmc5.xlsx-h_all_v2022_1_Hs_symbols-Unnamed_539
Genes (335): ABL2, ACP5, ACTB, ACVR1, ADTRP, AFF1, AGK, AGMO, AGO2, AGRN, AJUBA, ANGPT2, ANK3, ANKRD17, APBA2, APOA4, AR, ARHGAP1, ARHGAP44, ARMC5, ARPIN, ASAP1, ASIC3, ATP13A3, ATP6V1G2, B2M, BAK1, BATF3, BBS1, BMP4, BRAF, BRCA1, C5AR2, CACNG5, CASP10, CASP2, CBFA2T3, CCN3, CCNE2, CD151, CD207, CD4, CD44, CDHR1, CDK1, CFAP97D1, CHCHD10, CHD6, CHIC2, COX6C, COX7A2L, CPLX4, CTTNBP2, CXCL10, CXCR3, DDX23, DDX4, DEFA1B, DOCK5, DOCK7, DOK7, DPP7, EEF2K, EIF2B5, EIF4E2, ELANE, EPGN, EXOSC10, FAAH2, FAM135B, FAM32A, FBF1, FBXW2, FBXW4, FBXW5, FLT3LG, FN3K, FOXA2, FOXD3, FRMD4A, FUZ, FZD5, FZD7, GAD2, GAK, GAP43, GFRA3, GGT5, GJB2, GLI3, GLS2, GLUD1, GNG2, GPD1, GPLD1, GPR160, GPR20, GPR27, GPR4, GPR68, GRID1, GRID2, GRIK3, GRIN2A, GRK6, GRM5, GRN, GRXCR2, GSDMC, GTF2A2, GZMA, H2AX, H3C6, HAP1, HASPIN, HECW2, HESX1, HEXA, HIPK2, HLA-DRB1, HMGB1, HMGB2, HOOK2, HOPX, HOXB3, HOXC8, HRC, HTR5A, HUS1, HYAL2, IFNA2, IFT22, IGF1, IGFBP6, IL12A, IL17RB, IL23A, IL4R, ILF3, IMMP2L, INPP5J, IRAK4, IRF1, ITGAM, JARID2, KANK2, KCNAB1, KCNJ5, KIF18A, KIF2B, KIFC3, KL, KLHL3, KLRC2, KMO, L3MBTL3, LAMA3, LAPTM4B, LCN1, LDB1, LRP3, LTBP1, MADCAM1, MAN2A2, MAP10, MAP3K11, MAPT, MCM8, MFSD2A, MKKS, MSR1, MT-ND4, MT1M, MTMR9, MYF6, MYO10, NDFIP1, NDUFA7, NET1, NF1, NGFR, NHERF2, NOTCH3, NPPB, NPPC, NPS, NPY, NR3C1, NTRK2, OASL, ODC1, OR11H7, OR3A3, OR4C12, OR4K2, P2RX6, P2RY1, P2RY4, PAG1, PAK1, PAM, PAPOLG, PARP10, PBK, PBX2, PBXIP1, PCSK1, PDE4B, PELO, PGK1, PIK3CA, PIK3R2, PILRB, PLA2G3, PLCG1, PLD1, PLD2, PLPP3, PLTP, POLR2G, POR, PPARD, PPP2R1A, PPP3CA, PPT1, PRAMEF9, PREX1, PRKACA, PRKAR2A, PRKCE, PRKRA, PRLR, PRPH, PRTN3, PSEN1, PSMG2, PTGDS, PTPN13, PYCARD, RAC2, RAP2B, RARG, RARRES1, RASSF2, RB1CC1, RBMY1A1, RD3, RELA, RHOBTB1, RHOF, RPL18A, RPL41, RSPO1, RXRB, RYR2, RYR3, S100A6, SASH3, SCD5, SCN3B, SCN4B, SCNN1G, SCTR, SDR39U1, SELENOK, SERAC1, SERPINB4, SERPINE1, SFN, SH3GLB1, SHC1, SHCBP1, SHH, SHISA6, SHMT1, SLAMF8, SLC12A2, SLC24A5, SLC25A33, SMAD3, SMAD9, SMN1, SNAI1, SPCS1, SPDEF, SPHK2, SPP1, SPTBN1, SQSTM1, ST8SIA1, STXBP1, STXBP5L, SYT1, TEAD4, TERF1, TESC, TGFB3, TGM3, TIMELESS, TMCO6, TNFRSF10A, TNKS, TNRC6A, TP53, TPRX1, TRA2A, TRIM5, TRMT2B, TRPM4, TRPV1, TTPA, TUBA1A, TUBA4B, UGT1A3, UNC93B1, USP47, VAMP7, VASP, VDAC2, VEGFA, VEGFB, VEGFC, VGLL2, VPS28, VPS4B, VPS51, VSX1, WNK4, WNT16, WNT7A, YIPF7, ZBTB7A, ZC3HAV1, ZNF790, ZXDC

Column: mmc5.xlsx-h_all_v2022_1_Hs_symbols-Unnamed_540
Genes (336): AATF, ABCC12, ABR, ACACB, ACBD3, ACTL6B, ACTN1, ADGRV1, ADRM1, AHNAK, AKR1B10, ANAPC1, ANG, ANKIB1, AP1S2, APBB1, APOE, AQP4, AREG, ARHGAP5, ARHGEF16, ARL13B, ASCL2, ATP6V0A4, B3GAT1, B4GALT4, BAMBI, BANF1, BBS2, BCL6, BGLAP, BID, BIN1, BMPR1A, BRCA2, BRD7, BRSK2, CACNA1A, CACNG4, CALCA, CALM1, CAMP, CASP3, CASR, CAT, CAV1, CBLN1, CCDC87, CCL1, CCNK, CCR2, CD36, CD47, CD5, CDC42SE1, CDC50A, CEP19, CHST11, COX18, CTDP1, CUL3, CXCL17, CYP7B1, CYRIB, DCSTAMP, DDI2, DENND2C, DLL1, DNAI1, DNAJC10, DTNBP1, DUSP22, EIF4A3, ELOVL7, EPC2, EQTN, EXOSC9, EZR, F10, FBH1, FBLIM1, FGF20, FIG4, FMN2, FOXA1, FRZB, FXYD1, FZD3, FZD4, GAS6, GDAP1, GDF5, GINS1, GIT1, GLUL, GMFG, GNG5, GPI, GPKOW, GPR137, GRAMD1B, GRB2, GRID2, GRIK4, GRIN2B, GRIP2, GSK3A, GTF2B, H2BC1, H4C13, H4C15, HACE1, HBG2, HCN1, HDAC10, HEXB, HINFP, HLA-DRB3, HMGA1, HOXB4, HOXC9, HTR6, HTT, ICA1, IER3IP1, IFNA1, IGFBP3, IL12B, IL1RAPL1, IL5, IRF2, ISL1, ITGAV, ITGBL1, KCNAB1, KCNIP2, KCNJ6, KDM3A, KIR2DL4, KLHL17, KLHL24, KLRC3, LAMA5, LARP6, LBR, LCK, LGALS7B, LIN7A, LIPK, LOC102724971, LPIN3, LUM, LYAR, MAF, MAN2A1, MAP2K4, MAP3K14, MCM2, MCM8, MED1, MEIOC, MGARP, MLLT1, MMP23B, MMRN2, MRTFA, MST1R, MT-ND5, MT1X, MT3, MYH3, NCOR1, NDRG2, NDUFA8, NEURL1, NF2, NKX3-1, NME7, NOG, NOP53, NOTCH4, NOVA2, NOX1, NPR1, NPR2, NR2F2, NR5A2, NRDE2, NTRK3, NUDT16L1, ODAD4, OR11H4, OR2A1, OR4Q2, OR51E2, ORMDL2, OXA1L, P2RY6, PABPC1, PAIP1, PAK2, PAQR8, PBX1, PBX3, PC, PCK2, PDE6G, PDXK, PGLS, PGP, PGR, PHOX2B, PI4K2A, PIEZO2, PIK3CG, PIN1, PIP4P1, PKN1, PLAAT4, PLCG2, PLSCR1, PLXNA3, PLXNB3, PMS2, PNP, POLD4, POU4F1, PPARD, PPP1R3F, PPP3CB, PRAMEF10, PRELID1, PRKACB, PRKAR2B, PRKCQ, PRLR, PRNP, PRPF19, PSMB10, PTCD2, PTPN14, RAB15, RAB20, RAC1, RAF1, RASA1, RBBP4, RBM22, RELA, RELB, RELN, REM1, RGPD1, RHCG, RING1, RNF175, RNF207, RNF216, ROCK2, RPF1, RPL19, RPL36A, RPL37, RTP5, RUNX3, RXRG, S100B, SAG, SAMD7, SCN5A, SEPTIN4, SERAC1, SERPINB2, SH2B1, SHMT2, SHOX2, SHROOM4, SIGLEC7, SKIC2, SLC18A2, SLC35E2B, SLC40A1, SLC44A4, SLC9D1, SMAD7, SMDT1, SMURF2, SNAP25, SNX15, SOD2, SPATA6, SPHK2, SPTBN2, SRC, ST6GALNAC5, STX18, STXBP2, SYK, SYT4, TBC1D13, TBC1D5, TERF2, TGFBR1, TH, TMC6, TMEM14A, TMEM165, TMEM258, TMEM59, TOMM70, TP63, TREM2, TRHDE, TRIM27, TRIM46, TSSK6, TTC23, TTC5, TTLL1, TUBA1C, TUBGCP6, UPF2, VCL, VIL1, VLDLR, WDR1, WFS1, WNK3, WNT7B, ZBTB7A, ZCCHC3, ZDHHC2, ZNF580, ZNF615, ZNF777, ZNF808

Column: mmc5.xlsx-h_all_v2022_1_Hs_symbols-Unnamed_541
Genes (336): ABCG2, ABL1, ADCY6, AGO2, AJUBA, AK5, ANO3, ANXA1, AP1M1, APBB2, APOC2, ARF6, ARHGAP18, ARHGAP6, ARSB, ASTN1, AXL, B4GALT3, B9D1, BAG3, BBS4, BCL2, BCL2L1, BCL9L, BECN1, BMP2, BMPR2, BRIP1, BRSK2, BSPRY, C1GALT1, CACNA1B, CACNG5, CAD, CAMK2A, CAPN3, CASP3, CASP6, CAV2, CBFB, CCAR2, CCDC170, CCDC88A, CCL2, CCNB3, CD274, CD3E, CD40LG, CD48, CD6, CDC42, CDC6, CDKN2AIP, CDON, CHMP2B, CIAPIN1, COL27A1, CPLX4, CRPPA, CRYL1, CSDC2, CTNNBIP1, CXCL10, CYP2C19, DDR2, DMGDH, DNAJC15, DPH6, EGFL7, EGFR, EHD2, ELMO3, ENPP3, ESYT2, EVL, EXOC4, EZR, F12, FADS1, FBF1, FBXW5, FCN3, FGF18, FNIP1, FOXA2, FOXP3, FST, FXR1, FXR2, FXYD3, GAREM1, GDI1, GIT1, GJA10, GJC1, GLI1, GNA11, GPER1, GPLD1, GPR137C, GRIK2, GRIK3, GRIK5, GRIN1, GRIN2D, GSAP, GSK3B, GTF2E1, GTPBP2, H1-5, H3C11, HAND2, HDAC2, HFE, HGF, HLA-DRB4, HMCES, HMX1, HOXA11, HOXB8, HOXC10, HTR7, HTRA2, IFNA2, IFNB1, IFT81, IGF1R, IGFBP5, IL12RB1, IL20RB, IL36G, IL6, IRF3, IRS4, ITGA5, ITGB1, KCNJ8, KCNMB3, KCTD1, KCTD5, KLRD1, LAIR1, LAMB2, LCN2, LIN7C, LIPN, LOC102723407, LPAR4, LRBA, LTA, LXN, MAFG, MAP3K7, MARCHF2, MARS1, MAST4, MCUB, MDK, MED12, MFAP5, MIB1, MICU3, MILR1, MIS18A, MLLT3, MMP9, MMRN2, MNS1, MOGS, MT2A, MTR, MTUS1, MYC, MYH6, NBR1, NCOA1, NCOA3, NDUFA9, NDUFAF2, NEK4, NFIB, NMNAT1, NOC2L, NOCT, NODAL, NOVA2, NOX4, NPPC, NPTN, NPY5R, NRP1, NTRK2, NUDT2, OR4E2, OR4K13, OR5AU1, OSTM1, P2RY1, PABPC4, PAFAH1B1, PAK2, PAK3, PANK2, PARL, PCBD1, PCSK4, PDE6H, PELP1, PFKL, PIK3C2A, PIN1, PIP4K2C, PKN3, PLA2G1B, PLEK, PLK2, PLVAP, PMPCA, PNMA3, POMT1, PON1, POU2AF1, POU4F2, PPARG, PPIA, PPP2R2D, PPT1, PRICKLE4, PRKACG, PRKCD, PRKCQ, PRKCZ, PROX1, PRR19, PSD, PSD2, PSRC1, PTAFR, PTCD1, PTK2, PTPRA, PWWP3A, RAB1B, RAB26, RAB39A, RAC2, RAD54L, RB1, RBBP7, RECQL, REM1, RFXAP, RGPD4, RGS4, RIMS3, RNF180, ROR2, RPL10A, RPL21, RPLP0, RPS6KA5, S100A3, SCN1A, SCN1B, SCN7A, SCNN1A, SDCBP, SERPINE1, SGK1, SHFL, SHH, SHROOM3, SIAH1, SLC22A11, SLC25A12, SLC26A6, SLC27A1, SLC6A17, SLC7A1, SMARCA5, SNCA, SNX3, SORL1, SPAG9, SPIRE1, SRC, SRF, SRSF1, SSTR5, STEAP4, STXBP3, SYT5, TEKT2, TERT, TGFB1, THBD, THBS1, TMEM240, TMEM38A, TNFRSF21, TNRC18, TOLLIP, TOMM5, TP53RK, TPCN1, TRIM63, TRPA1, TRUB2, TSSK6, TUBB6, TULP3, UBQLN4, UBR5, ULK3, UPF3B, USP38, VAX2, VEGFA, VLDLR, VPS11, VPS28, VPS35, WARS1, WASHC5, WNK2, WNT10B, YTHDF2, ZC3H12A, ZCCHC3, ZFAND6, ZFY, ZNF692, ZNF830, ZNF841, ZNF888, ZWILCH

Column: mmc5.xlsx-h_all_v2022_1_Hs_symbols-Unnamed_542
Genes (333): ACE2, ADAMTS9, ADGRB1, AKR1C3, AMPD1, ANGPT1, ANK2, ANKRD1, ANXA2, AOC1, ARB2A, ARG1, ARNT, ASPHD2, ASPSCR1, ATG9B, ATP5F1B, ATP6V0A1, ATP6V1G2, B4GALT2, BAZ1B, BCL2A1, BCL7A, BMP8A, BRAF, BRCA1, BUB1, C6, CACNA1C, CACNG4, CAD, CALCB, CALY, CAMK2A, CCL3, CCM2, CCN1, CCSER2, CD99L2, CDK16, CEACAM6, CECR2, CEP192, CFAP43, CFAP74, CHMP6, CLEC4A, CLRN2, COLQ, CRBN, CSRP3, CTAG2, CXCL12, CYBB, DCDC2, DCHS2, DDR2, DEPDC5, DHX16, DLG5, DNAJC11, DOK3, DOP1B, DUSP22, EDEM2, EDF1, EI24, ELOVL1, EMILIN2, EPHA1, EXOSC5, F13A1, FADS3, FBXL3, FBXW5, FCN3, FLVCR1, FNDC4, FOXA1, FOXB1, FOXP3, FSTL1, GABRQ, GALE, GALK1, GBA1, GDI2, GET1, GLI2, GLYR1, GNA15, GPER1, GPHRB, GPR31, GRIN1, GRIN2A, GRM1, GSTP1, GTF2E2, GTF2H2, H2BC9, HACD1, HBA1, HIF1AN, HINFP, HLA-DRB5, HOXB7, HOXC11, HOXD3, HRH1, HYAL1, HYDIN, IFNA2, IFNG, IGF2, IL13, IL6ST, IMPACT, INS, IQGAP1, IRF4, IRX3, ITGAX, ITGB2, IZUMO1, JHY, KATNAL1, KCNH5, KCNMB1, KDR, KIF1A, KIF23, KLHL1, KLHL17, KLHL42, KLK5, KLK7, L1CAM, LAIR2, LCP1, LEF1, LETM1, LGALS13, LGALS3, LGALS9C, LNPK, LRRCC1, LSM1, LZTFL1, MACROH2A2, MAP1A, MAPK7, MAX, MAZ, MECP2, MED1, MFN2, MGAT1, MLXIPL, MMP1, MNAT1, MPPE1, MRPL39, MT3, MTRF1, MYD88, MYH9, MYO7A, NAA38, NCK2, NDUFA10, NFKB1, NOTCH1, NPTX1, NR4A3, NR5A1, NRAS, NRBP1, NRG1, NRIP1, NRP1, NRXN3, NT5E, NUMA1, NUMBL, NUP54, OGT, ONECUT1, OR2A2, OR4K17, OR4M2, OR6A2, P4HB, PAX2, PCCA, PDCD4, PDE2A, PDE8A, PDPK1, PDXP, PEA15, PIGY, PIK3CA, PIP4P1, PKD1, PLEKHA1, POFUT3, POLD4, POLE3, POMT2, POP7, POU2F2, PPARD, PPP1R3E, PPT1, PRCP, PRKCD, PRKCZ, PROM1, PRR5, PSEN1, PSMB10, PSMC1, PTPN11, PTPN9, PTPRB, RAB29, RAB33B, RAC3, RELN, RGCC, RGS10, RGS8, RHOA, RING1, RNF2, RNF216, ROPN1, ROR1, RPL22, RPLP1, RRAGD, RRM2B, RSL1D1, RSPO1, S100A5, S1PR4, SAMD7, SBK2, SCARB1, SCEL, SCN8A, SCNN1B, SCYL2, SDC2, SELENOS, SERPINB2, SERPINF2, SETD2, SHCBP1, SIGLEC8, SKAP1, SLBP, SLC25A51, SLC25A53, SLC27A1, SLC27A6, SLC28A3, SLC38A4, SLC39A2, SLC39A5, SLC6A1, SLC6A16, SLC9A4, SLFN11, SMO, SMURF2, SNCG, SNX17, SOCS1, SOCS5, SOX2, SPATA22, SRPX2, SRSF3, ST6GAL1, STK3, SUPT6H, SUPT7L, SYT8, TACO1, TARBP2, TARS2, TFAP2B, TGFB2, TGM2, THBS1, THBS2, TLR9, TMEM237, TMEM25, TOLLIP, TRHR, TRIM27, TSPAN33, TUBG2, TWF1, UBE2M, UBE2O, UBQLN2, UHRF1, UPF1, UPF3A, USP32, USP45, VASP, VAV1, VIL1, VPS11, VPS9D1, VTN, WBP1L, WDR33, WNT11, WNT5A, XRN1, ZBTB7B, ZFP36L1, ZIC1, ZNF761, ZNF763, ZNF804A, ZNF875

Column: mmc5.xlsx-h_all_v2022_1_Hs_symbols-Unnamed_543
Genes (332): ABCB11, ABCG1, ACKR3, ACR, ACTB, ACTL9, ADGRA1, ADIPOR1, ADTRP, AGK, ALDH1A2, ANKH, ANKRD17, ANKRD49, AP2A2, APBA1, APC, APH1B, APOB, APOD, ARHGDIA, ARL2, ARMC2, ARRDC3, ASAP1, ATP2B4, ATP6V0A4, ATP6V1G1, ATP7A, ATRX, AZU1, B3GALT4, B4GALT6, BAIAP3, BAP1, BARD1, BCL2L1, BCL6, BMP5, BNIP2, BOD1, BRIP1, BST2, BTG2, CACNA1D, CACNB2, CALB1, CALM2, CAPN2, CASK, CASS4, CAV1, CCDC47, CCL5, CD19, CD47, CD70, CDC50A, CDHR2, CDK5R1, CDKL5, CEP295, CEP63, CFAP46, CFLAR, CHD7, CHMP7, CHRAC1, CLIC5, CLP1, CMKLR1, CNDP1, CRADD, CRTAM, CST7, CXCL1, CXCL12, CXCL8, DBNL, DDX4, DERL2, DNAJC6, DYNAP, EED, EFEMP2, EHMT1, ELL3, EPB41L5, EPPIN, F13B, FBXL12, FBXO2, FGF21, FHDC1, FMN1, FSTL3, FUS, G3BP1, GALK1, GALK2, GLI3, GMEB2, GNAI2, GNAT1, GNB4, GNPNAT1, GPER1, GPR17, GPR21, GPR27, GPR37, GPR82, GPRC5B, GPS1, GPS2, GRIK1, GRIN2A, GRIN2B, GRM2, GSTA1, GTF2F1, GTF2H1, GUCY2D, H3C1, HBA2, HCFC1, HECTD1, HESX1, HIF1A, HIPK2, HLA-E, HMGA2, HNF4A, HOXC11, HOXC13, HRH2, HS6ST3, HYAL2, HYAL3, IFNA4, IFNG, IGF2R, IGSF1, IL15, IL7, IPPK, IRAK1, IRF5, ISL2, ITGB1, ITGB3, JAM3, KCNJ9, KCNMB3, KCNQ1, KCTD17, KIAA1191, KIF17, KIR3DL1, KIT, KLHL20, KPNA1, LARS1, LFNG, LGALS3, LIMA1, LMAN1, LRRC26, LSM3, LTB, MAP1B, MAP3K4, MAP3K6, MAPK13, MC1R, MCAM, MCHR1, MCM8, MGAT2, MISO1, MRE11, MRM2, MT-CO2, MTG1, MYLK, MYO1E, MYO9A, MZB1, NAA35, NCAM1, NDUFAB1, NGFR, NIBAN2, NOTCH2, NPHP3, NRXN1, NTF3, OR4F6, OR4N5, OR6V1, PAFAH1B1, PAK2, PARG, PCBP2, PCCB, PCDH15, PCM1, PIEZO2, PIK3CB, PIK3R3, PIK3R4, PKD2, PKD2L1, PKN1, PLA2G3, PLET1, PLK1, PLN, POLR2D, POLR3B, POR, POU4F1, PPARA, PPARG, PPBP, PPIA, PPP1R10, PPT1, PPY, PRELP, PRKCI, PSEN2, PSMC3, PSRC1, PTGES2, PTPRC, RABL3, RAD51, RAG1, RBBP4, RC3H2, RFC1, RGMA, RIN1, RINT1, RIPK1, RIT2, RMI2, RND1, RNF167, ROR2, RPL23A, RPLP2, RWDD1, S100A6, SCN9A, SCNN1D, SCO2, SECISBP2, SELENOS, SEMG1, SETDB2, SETSIP, SGPL1, SH3KBP1, SHARPIN, SIAH1, SIGLEC9, SLC11A1, SLC11A2, SLC24A1, SLC39A8, SLC6A15, SLC6A16, SLC6A4, SMARCA2, SMARCA5, SOX3, SPTLC2, SREBF2, SRGN, SRPX, SS18L2, ST8SIA4, STARD9, STRBP, STX18, STXBP1, STXBP6, SVEP1, TAF2, TAF5L, TAOK1, TFAP4, TGFBR1, TGM3, THOC1, THY1, TMEM109, TMEM14C, TMEM240, TMX2, TPK1, TREM2, TRIM28, TRPA1, TRPM2, TUBA1C, TWIST1, TWSG1, UBQLN1, VAMP8, VAV1, VGLL4, VLDLR, VPS37D, VPS4A, VPS4B, WAC, WASHC2A, WDR91, WLS, WNT11, WNT5A, WT1, XRN1, YEATS2, ZFP36L2, ZNF470, ZNF598, ZNF844, ZRANB3

Column: mmc5.xlsx-h_all_v2022_1_Hs_symbols-Unnamed_544
Genes (332): ABHD17A, ABRAXAS1, ACOX1, ACTL6A, ADIPOR1, ALG8, ALKAL2, ALX1, ANGPT1, ANKIB1, ANO3, ANXA1, AP3D1, APC, APOH, APP, ARG1, ARG2, ARHGAP35, ARHGDIB, ARLN, ARRB2, ASAH2B, ATG101, ATP2B1, ATP2B4, ATP5F1B, ATP6V1G1, AURKA, AZGP1, B2M, B3GALNT1, B3GAT1, B4GALT5, BAX, BBS9, BCL11B, BCL2, BCL2L2, BMP10, BOLA2B, BTK, C2CD3, CACNA1E, CACNB3, CACNB4, CALB2, CALCR, CARD10, CAV2, CBLB, CCDC88C, CCL7, CCN3, CCN4, CCNA2, CCNB1, CD244, CD320, CD74, CDC14B, CDC50A, CDCA8, CEACAM1, CERK, CFAP100, CHST9, CNOT12, CPLANE1, CT45A3, CXXC5, CYBRD1, DACT1, DAZ3, DBNDD2, DCAF16, DCP2, DDIT4, DGKZ, DNER, DNMT1, DPH3, EFHC2, EIF5B, ENTPD7, EXOC1, EXOC4, F11R, F2, FBXL6, FERMT1, FERMT3, FXYD1, GAB2, GALK2, GAPDHS, GATA1, GCLC, GDF1, GIGYF2, GJD3, GNAQ, GNAT2, GORASP2, GPC3, GPHRA, GPR21, GPR37, GPX1, GRHL2, GRIK1, GRIK2, GRIN2B, GRIPAP1, GRM3, GSTA3, GTF2F2, H2BC1, HADHA, HAUS6, HBB, HCAR1, HCLS1, HERPUD1, HGS, HK2, HKDC1, HLA-F, HLTF, HNRNPA1, HORMAD1, HOXA7, HOXD1, HPN, HRAS, HSBP1, ICAM1, IFNA5, IFNL1, IGF1, IL16, IL1A, IL33, IL7R, IRAG2, IRF1, IRF6, ITGB3, ITGB4, KCNJ10, KDM5D, KDM6A, KGD4, KLF15, KLHL8, LASP1, LAX1, LGALS3, LHCGR, LIN28A, LRP8, LRRC8A, LRRTM1, LUM, LY6K, LZTFL1, MAP2, MAP2K3, MBTPS1, MCC, MDFIC, MDGA1, MECP2, MED1, MET, MGAT3, MIIP, MINPP1, MIXL1, MNX1, MRPL12, MRPL23, MTR, MYO6, MYOC, MYOD1, NDP, NDUFB1, NEK8, NHLRC2, NIBAN2, NKX3-1, NOP53, NR2F2, NR4A3, NRCAM, NRXN2, NTMT1, NTRK3, OGT, OPRD1, OR10H5, OR11G2, OR4F15, PAFAH1B2, PAQR5, PCM1, PDE1B, PDE3A, PDE6G, PIK3CD, PIK3R3, PINK1, PKD2L1, PKIA, PKMYT1, PKN1, PLA2G1B, PLCE1, PLEKHN1, PLK1, PLP1, PLXNB3, PNPLA8, POLA1, POLR2G, POU2F3, POU4F2, PPARD, PPP1R9B, PPP3R2, PRF1, PRKAG1, PRKCI, PRKD2, PRKN, PRSS22, PSEN1, PSMC2, PTEN, PTPRD, PUS1, RAB33B, RAC3, RAD51D, RAE1, RAG2, RANGRF, RBMXL2, RBP4, REP15, RFC2, RHEB, RILP, RMND5B, RNF186, RNF2, RPL39, RUVBL1, S100A7, SASH3, SCCPDH, SCIN, SCN10A, SEC22B, SEC24C, SELENON, SEMA6A, SETD2, SHANK3, SHTN1, SKI, SLAIN2, SLC13A3, SLC25A5, SLC6A5, SMARCA4, SMPD1, SNX5, SOCS6, SOS1, SOX9, SPATA46, SPX, STAU2, STK11, SUMO4, SVIL, SYT10, SYT15, SYT7, TAF4, TBX20, TCEAL4, TCL1B, TGFBR3, THBD, TIAM1, TJP1, TMEFF1, TMEM38B, TNFSF10, TNFSF9, TNN, TRADD, TRIM17, TRIM24, TRIM54, TRIQK, TRPM4, TRPV6, TTF2, TUBGCP4, TUBGCP5, TWF1, UBE2B, UBE2K, USP30, VAMP2, VCAM1, VCP, WASHC3, WDR11, WEE1, XRCC2, XRCC5, ZFP82, ZNF324B, ZNF391, ZNF396, ZNF619, ZW10

Column: mmc5.xlsx-h_all_v2022_1_Hs_symbols-Unnamed_545
Genes (331): ABHD5, ACSF2, ADCK2, AGBL4, AGO2, AHI1, AIRE, ANGPT2, ANGPTL3, ANXA11, AOAH, APCS, APOE, APP, ARHGDIG, ARID1A, ASIC1, ASIC2, ATAD1, ATF1, ATF7IP, ATP11C, ATP6AP1, ATP7A, ATRX, AURKC, B2M, B3GALT2, B9D1, BCL10, BCL11B, BCL2, BCL2L2, BCOR, BLK, BMP4, BMP6, BOLL, BRD2, BUB3, BZW1, C2CD5, CALB1, CALM1, CALM3, CANX, CASP7, CASP8, CBLN1, CBR1, CBX2, CCL8, CCN1, CD300C, CD74, CD81, CD83, CDC14A, CDC14B, CDY1B, CEP70, CHD1L, CHMP4A, CHMP7, CLDN1, CNOT11, CNOT7, CNOT9, COG3, COL5A2, CORO1B, COX18, CT45A5, CTSA, CXCL8, DAZ2, DGKE, DHFR, DIMT1, DLL1, DPYSL5, DRC2, EIF2AK4, EPPK1, EXOC1, F7, FBXL5, FLNA, FLVCR1, FUZ, FXYD3, GATA3, GCG, GCLM, GDF10, GDNF, GNB1, GNGT1, GNMT, GPER1, GPR17, GPR18, GPX4, GREB1L, GRIK2, GRIK5, GRIN2C, GRM4, GRPR, GSTM1, GTF2H1, GUCA1C, H3-3A, H6PD, HACD4, HARS1, HBD, HDAC2, HDAC3, HES5, HLA-G, HMGB1, HNRNPA2B1, HNRNPF, HOXD3, HSPA8, ID1, IER3IP1, IFNA6, IFNK, IL17A, IL1B, IL21, IPO5, IRAK4, IRF2, IRF7, ITGB8, ITPK1, JCAD, KAT8, KCNB2, KCNJ11, KLF5, KLHL22, KRT2, LCK, LDB1, LGR4, LHX1, LIPC, LIPT2, LRFN3, LRRTM3, LSM14A, LY9, MAGI3, MAP4, MAPKAPK3, MARCHF4, MDK, MED1, MEF2A, MGAT5, MID1, MIEN1, MOGAT2, MPC2, MRPS12, MRPS21, MSN, MTHFD1L, MYCBPAP, MYLK2, MYO7A, MYOG, N4BP2, NDUFB2, NEO1, NIN, NKX6-1, NOP53, NPPA, NSUN2, NTF3, NUCB2, OR10H5, OR11H7, OR52I2, OR7G2, OSBP, OXGR1, PAFAH1B3, PAQR8, PARP14, PAX2, PCDH7, PCP2, PDE4B, PDGFA, PDGFB, PELI1, PERP, PF4, PHOX2B, PIK3CG, PINK1, PLA2G6, PLAC8, PLAUR, PLCXD3, PLN, PLPP1, PLPP6, PLXDC1, PNPLA8, POGLUT2, POLB, POU4F1, PPID, PPP1CA, PREX1, PRKAA1, PRKAR1A, PRKCQ, PRKD1, PRKN, PROC, PROZ, PSMB3, PSMB6, PSMC3, PTGS2, PTPN1, PTPRE, PYCARD, RAD1, RAN, RBM20, REEP6, RFC4, RHOB, RIOK2, RIPK2, RNASE7, ROCK1, RPL10L, RPL24, RPL38, RPN1, RTCB, RTP4, S100A8, SCAI, SCNN1G, SDCBP, SETD2, SFN, SGTB, SHLD2, SIAH2, SIT1, SIX1, SKIL, SLAMF8, SLC25A19, SLC25A4, SLC30A1, SLC30A5, SLC35B3, SLC38A7, SLC4A1, SLC5A7, SLC6A9, SLC7A10, SLC8B1, SLMAP, SMARCB1, SMO, SMPD3, SNIP1, SNX4, SOX10, SOX4, SPAST, SPOCK3, SRGN, ST6GALNAC4, TAAR2, TAF5, TAOK2, TBCD, TBX21, TEK, TFRC, THAP1, THBS1, TIMM50, TJP2, TLL2, TLN1, TLR4, TNFRSF21, TNFRSF25, TOLLIP, TRIM37, TRPM4, TSKS, TUBA8, UBA1, ULK1, VAMP7, VASP, VEGFA, VPS18, VPS26A, VPS36, WASL, WDR82, WEE2, WHRN, WNT3, WNT5B, YWHAG, YY1, ZBTB7A, ZFP57, ZNF335, ZNF493, ZNF706, ZZZ3

Column: mmc5.xlsx-h_all_v2022_1_Hs_symbols-Unnamed_546
Genes (323): ABHD17B, ACTBL2, ACTG1, ACTL6A, ACVR1B, ADAMTS9, AGK, AHI1, AIFM1, AK3, ALKAL2, ALKBH5, AMDHD2, AMFR, AMN, AMPD2, ANGPT2, ANKS1B, ANO7, APC, AR, ARLN, ASIC3, ATF4, ATP6V0A1, AXIN2, AXL, B3GALT1, BAG3, BCL9L, BCR, BIRC6, BMP2, BORCS8-MEF2B, C1QBP, CACNA1F, CALCA, CALM1, CAPN2, CASP8, CASP9, CASR, CAV1, CBS, CCDC68, CCDC9, CCL11, CCND2, CCNQ, CD22, CD300A, CDC14B, CDH23, CFP, CHD6, CHMP2A, CHMP4A, CLVS1, CNTN2, COQ10A, CPSF7, CRNN, CTDNEP1, CXCR2, DGKD, EEF2K, EGLN1, ELOVL6, ERBIN, ESRP2, EXOC2, F9, FADD, FAM3C, FBH1, FBXL4, FEZ2, FLVCR1, FOSL1, FOXA1, FZD4, FZR1, GATA4, GBA2, GCK, GDF11, GIGYF2, GK2, GNRH1, GOLPH3, GPER1, GPR20, GPR78, GRIK3, GRIN1, GRIN2D, GRIP2, GRM5, GSTM2, GSTP1, GTF2H2, GTSE1, GZMA, H1-5, H3-3B, H4C9, HBE1, HCK, HERC5, HFE, HMGCR, HMMR, HNRNPAB, HOXD4, HPS4, HRAS, HSD3B7, HSPA12A, HSPB1, HTR3E, IFNA7, IGF2R, IGFBP5, IGSF21, IL18, IL1A, IL1RN, IL36G, INIP, INO80, IRAG2, IRF3, ITGAM, ITPKA, JAK2, KAT2B, KCNJ12, KCNMB4, KIF20B, KIF26B, KMT5A, L3MBTL1, LEF1, LETM1, LIF, LMO3, LOC102723407, LRRC49, LSM2, LTC4S, MAGEB18, MAGEB5, MAGI2, MAN1A1, MAP3K12, MAP6, MASTL, MBD5, MECP2, MECR, MKI67, MKKS, MLH1, MOCS3, MRPS28, MSH2, MTHFD1L, MTMR2, MUL1, MYO3A, NADK, NAGLU, NCKAP1L, NDUFB3, NEURL1, NGFR, NKX2-8, NLRP2B, NOD2, NODAL, NPPB, NR1D1, NR4A3, NTF4, OAS1, OR11H4, OR7G3, OSM, PAX2, PAX7, PCBP4, PCGF1, PCSK4, PDCD2, PDGFA, PDGFB, PDGFD, PDGFRA, PIP4P2, PKD1, PLA2G10, PLCG2, PLD4, PLS1, PML, POLD1, POM121L12, POU4F2, PPARG, PPP2CA, PRKAA1, PRKAA2, PRKCQ, PRKD2, PRMT1, PSG9, PSMB8, PSMC4, PTGER4, PTGIS, PTPRF, PUM1, PYCARD, RAB7A, RABGEF1, RANBP1, RARA, RC3H2, REST, RFC5, RFX4, RGS6, RHOA, RHOH, RIPOR2, RMND5A, RNF125, RNF216, RNF4, RNF43, RNF5, RPA2, RPL10, RPL26, RPL36AL, RPN2, RPS2, RPS3, RUFY1, S100A9, SDF4, SEMA3F, SEMG2, SERP1, SERPINH1, SESN2, SH3RF1, SHROOM3, SIX3, SKIL, SLA, SLC25A1, SLC26A6, SLC2A5, SLC6A17, SLC8A1, SLC9C1, SLIT2, SMARCA5, SMARCC1, SMN1, SORD, SOX11, SP1, SP5, SPP1, SPPL2A, SSNA1, STEAP3, STMN3, SVIL, SYK, SYT13, SYTL2, TAAR6, TAF6, TAS2R46, TBX6, TCIM, TGFB2, THBS2, TIMM21, TLCD3B, TLR2, TNF, TNFRSF21, TNFSF13, TOX3, TP63, TRPV5, UBE2Q1, UHRF1, ULBP2, URI1, USP42, VEGFA, VEGFB, VWA2, WDR48, WNT3A, WNT5A, WWC3, XRN1, YIPF6, YWHAG, ZBTB38, ZDHHC2, ZFHX2, ZFHX3, ZFY, ZMIZ1, ZNF875, ZW10

Column: mmc5.xlsx-h_all_v2022_1_Hs_symbols-Unnamed_547
Genes (332): ABCG1, ACTG1, ADAM17, ADGRE1, AKR1C3, ALG12, AMBRA1, AOPEP, APH1A, APP, AQP1, ATIC, ATL3, ATM, ATP1B2, ATP5F1C, ATP7A, ATP9B, ATRAID, ATXN7, AURKB, B3GNT5, BLM, BMP4, BTC, BUB1, C5AR2, CACNA2D4, CALCA, CAMSAP3, CAPRIN1, CAV1, CAV2, CCDC6, CCL13, CD27, CDC14A, CDK15, CDK5R2, CHD7, CHMP4A, CHRNA10, CHTOP, CLDN18, CNIH4, COA3, COLEC11, COX5A, CPNE6, CSNK2B, CTSF, CXCL17, CYP20A1, DAOA, DENND5A, DHX29, DOK2, DRGX, DTNBP1, DYNLL1, EAF2, EIF2AK1, EPCAM, ERMN, ESRP2, EXOSC4, FAM20A, FAM32A, FBH1, FBP2, FBXL17, FBXO11, FCN3, FEZ1, FIS1, FNBP1L, FOXA2, FOXR1, FRAS1, FUNDC2, FZD4, FZR1, GALT, GATA4, GCKR, GDF15, GDF5, GDPD2, GJC3, GJD4, GKAP1, GLI3, GLP1R, GNRHR, GOLGA4, GPR27, GPRC5C, GRIK3, GRINA, GRM2, GRM5, GRM6, GSTM4, GTF2H3, GUCY2C, GZMB, H2AC14, HBG1, HCK, HDAC8, HEG1, HELLS, HES1, HFE, HMMR, HNF4G, HNRNPC, HOXD8, HPS4, HRG, HRH1, HSP90AA1, IDE, IDO1, IFNA8, IFNK, IFT20, IGBP1, IGHMBP2, IL1B, IL23A, IL4, ING5, INPP5J, IRF4, ISL1, ITCH, ITPKB, IYD, JUP, KCNJ13, KCNQ5, KIF5B, KLF15, KLHL3, KMT5C, LATS1, LEF1, LHCGR, LHX2, LIN7B, LLGL2, LOC102724971, LRP8, LRRTM1, LTB4R2, LYN, MAEL, MAFG, MAGEF1, MAP10, MAP1B, MAPT, MARCHF2, MBD2, MCOLN3, MED1, MEF2C, MLST8, MMP9, MOV10, MR1, MRPS35, MSH3, MTG1, MYH14, MYO9B, NASP, NBL1, NCKIPSD, NDFIP2, NEUROG3, NOS3, NPPC, NR1I2, NTRK1, NUSAP1, NXT2, OAS3, OLR1, OR2T7, OR5AU1, OR7A10, ORC1, P2RX7, PAF1, PARP14, PAX6, PBRM1, PCDH17, PCDHGC3, PCK1, PDGFB, PDGFRA, PGC, PHPT1, PKD2, PLEK, PLEKHF1, PLIN1, PLN, PLPP6, PLSCR3, PML, PNPLA3, PODXL, POLD2, POLDIP2, POLR1H, PPFIA2, PPIA, PPM1B, PRDX3, PRDX6, PRKACA, PRKCA, PRKCD, PRKCZ, PSAPL1, PSMC5, PTEN, PTPN1, PTPRG, RAB44, RAD9A, RAPH1, RAPSN, RASA1, RASSF2, RASSF7, RBMX, RDH11, RELL2, RFPL1, RFWD3, RGMB, RGS1, RGS11, RGS2, RHOB, RIPK1, RIPK2, RNF212, RNF6, ROPN1, RPL22, RPL24, RPL27, RPS3, RPS6, RTP5, RUVBL1, S100A12, SBK1, SEC16B, SECISBP2L, SELENOI, SEMA4A, SEMA7A, SERTAD1, SH3PXD2A, SKIL, SLC25A1, SLC2A10, SLC30A2, SLC39A10, SLC9A1, SMAD3, SMN2, SMPD4, SNAI2, SOHLH2, SP100, SPAG4, SPDYE3, SPEF1, SPP1, SPRED3, SPRR3, SPTBN4, STK39, STX17, SYT12, TAAR8, TAF7, TASL, TBC1D4, TBX6, TCAF2, TEKT2, THBS3, THEMIS, THRSP, THUMPD2, TIGAR, TLR2, TMOD1, TNFRSF11A, TOX, TPGS1, TRAF1, TRAF7, TRIM36, TRIM59, TRMT112, TTLL9, TUBB6, TWSG1, TXNDC2, UBE2E1, UBE2R2, VEGFC, VENTX, VPS18, WDFY1, WNT1, WNT7A, ZDHHC16, ZFYVE19, ZNF619, ZNF620, ZNF662

Column: mmc5.xlsx-h_all_v2022_1_Hs_symbols-Unnamed_548
Genes (329): AACS, ABCG5, ACOX1, ACTL6B, ADAM17, ADAM19, AKAP13, ALKBH1, ANKRD49, ANTKMT, ANXA2, APAF1, APOBEC4, APP, AQP8, ARHGAP35, ARHGEF39, ASIC2, ASMT, ATF4, ATP23, AURKB, AXIN1, BAD, BAG6, BANK1, BCL10, BCL6, BIRC2, BMP2, BTRC, BUB1B, C1QA, C1RL, CASS4, CAV3, CCDC186, CCDC90B, CCL14, CD151, CD163, CD28, CD40LG, CDK10, CDKL3, CEP290, CEP44, CHMP4C, CHRDL2, CLEC1B, CLEC7A, CNOT7, CNTN6, CRADD, CRB2, CRIM1, CTTNBP2, CXXC4, CYB5R2, DCPS, DCTN5, DEPDC5, DHX34, DLL1, DMAC2L, DMAP1, DNTTIP2, DUSP22, EBF3, EFCAB9, EIF4A3, F11R, F2RL3, FADD, FAM20B, FBP2, FBXL19, FBXW8, FEZF1, FFAR1, FPGT, FRMD4A, FXYD7, FZD5, FZD7, GAMT, GATA6, GDF2, GFRA1, GLI3, GLO1, GLRA1, GOPC, GPC1, GPER1, GPLD1, GPR162, GPR37L1, GPS2, GRHL3, GRIA1, GRIK4, GRM5, GRM7, GSK3A, GSTP1, GTF2H4, H2BC3, HAT1, HBG2, HCLS1, HELZ2, HES1, HES5, HGF, HLX, HNMT, HNRNPD, HOXD9, HRC, HSP90AB1, HUNK, IFNA10, IGF2, IL10, IL1R1, IL23A, IL36R, IL6, ILDR2, ING2, ING5, INSIG2, IRAK4, IRF5, JAK1, JAK2, JCHAIN, KCNA1, KCNH6, KCNIP4, KCNJ14, KCTD6, KIF1A, KIRREL1, KLF13, KMO, LAMTOR4, LDB1, LLGL1, LORICRIN, LPAR4, LRP2, LRRTM3, LSS, MAGEA2, MAGI2, MAP3K3, MAP3K7, MARCHF7, MAS1, MCTP1, MEF2D, MEFV, MILR1, MKS1, MMP26, MNAT1, MTRF1L, MX2, MYT1, NBR1, NCAM1, NCOA4, NDUFB4, NDUFS2, NHERF1, NIN, NOLC1, NOTCH1, NPR1, NRXN1, NSUN5, NTRK2, NUPR1, OPN4, OPRD1, OR2M3, OR4M2, ORMDL2, OTUD4, OVOL1, P2RY1, P2RY14, PC, PCGF5, PCK2, PDHX, PEX11A, PEX26, PGF, PITPNM2, PKHD1, PKP4, PLA2G6, PLEKHA2, PLK1, PLP1, PLPP1, PLSCR4, PNPLA2, POLE, POMT2, PPARA, PPARG, PPP2CB, PPP3CA, PRAM1, PRDM14, PRKCB, PRKCZ, PRKDC, PRPF31, PRSS12, PSENEN, PSMC6, PTGS1, PTPN2, PTPRH, PWWP3A, PYGO2, RAB14, RAD17, RANGRF, RBBP6, RBMX, RC3H2, RGS2, RGS4, RGS9, RIOK2, RNF125, ROBO3, ROGDI, RORC, RPL26, RPL30, RPS3A, RPS6KA1, RPS6KA3, RPTOR, RRAGC, S100A13, SAMHD1, SCIMP, SCN3B, SEL1L, SH3RF1, SHOC2, SHROOM4, SHTN1, SIGLEC10, SKOR2, SLC10A1, SLC10A7, SLC1A1, SLC1A3, SLC22A14, SLC2A9, SLC30A3, SLC39A5, SLC48A1, SMARCC2, SNAP91, SNCAIP, SNRNP70, SNX7, SPARC, SPDYE2, SRC, SS18, SSNA1, SSTR3, STK36, TAAR1, TAF9, TESC, TESK1, TEX101, THBS4, TIMM21, TKT, TLR3, TLX2, TNF, TNKS, TRAF2, TREM2, TREML4, TRIM34, TSEN2, TTC12, TTC21B, TUBB8B, TXNDC12, UBB, UBE2Q1, UBXN1, UFM1, ULK1, UQCC3, URI1, VPS13C, VSIR, WDR33, WIPI2, WNK1, WNT2, WNT3, WNT7B, WWC3, ZC3H12A, ZNF304, ZNF445, ZNF541, ZNF544, ZNF621, ZNF638, ZP3

Column: mmc5.xlsx-h_all_v2022_1_Hs_symbols-Unnamed_549
Genes (328): AAAS, AARSD1, ABCG8, ACAD10, ACTA1, ACTB, ACVRL1, ADAM12, AGO2, AJUBA, AKIRIN2, ALG11, ALKAL1, AP3S1, APIP, AQR, ARHGAP44, ARL1, ARLN, ATG4C, ATOH8, ATOX1, ATP6AP1, AVP, AZU1, BCAP29, BCL7C, BIN1, BLOC1S3, BLTP1, BMP10, BMP4, BMP5, BMX, CALM2, CARD9, CASP1, CAV1, CBLL1, CCL15, CCNB3, CCND3, CD14, CD47, CD80, CDKL3, CEP55, CFAP69, CFLAR, CHMP6, CHRNA6, CLDN5, CNOT12, COMMD9, COPB2, CRACD, CRCP, CSRP3, CTIF, CYP2S1, CYP4F3, DAZ4, DBNDD1, DDI1, DDR1, DNAJB1, DTNBP1, EDC3, EHD4, EOMES, EPC2, FAM20C, FBXO22, FER1L5, FFAR3, FIS1, FKRP, FOS, FOXP3, FUZ, FXYD6, FZD3, GABPA, GAD2, GDF3, GGTA1, GIT1, GLE1, GLRA2, GLUL, GPAA1, GPM6A, GPR17, GPR35, GPX1, GRB7, GRIA2, GRIK5, GRM6, GRM8, GSK3B, GUCY1A2, GUF1, H3C12, H4C5, HBZ, HILPDA, HLA-DPA1, HLA-DRB1, HMCES, HMGB1, HNRNPAB, HNRNPK, HNRNPU, HOPX, HOXA2, HOXD10, HRG, HRK, HSD17B10, HSD17B12, HSF1, HSPA12A, HSPB1, HTATSF1, HTR3E, IARS2, IFNA13, IL12B, IL18R1, IL1B, IL4, IL4I1, IL7, INO80E, INPP4B, INS, INTU, IRF7, ITGA8, JAK2, JUN, KAT2B, KCNA2, KCNJ15, KDM4A, KLHL12, LAIR1, LANCL2, LILRA5, LIN37, LRP2, LTF, MAD2L1, MAFA, MAGOH, MAIP1, MAPK1, MAPT, MARCKS, MATN4, MBIP, MED1, MEIOSIN, MEIS1, MEOX2, METTL18, MFAP1, MFN1, MMS19, MOS, MREG, MTHFD1L, MXI1, NADK, NBN, NCAM2, NCKAP5L, NDUFB5, NEDD4, NEK4, NOD2, NOL3, NOTCH2, NOX4, NPBWR1, NPR2, NR2F1, NRG1, NRXN3, NSMAF, NTN3, OPRK1, OR10K2, OR1D4, OR4F3, OR4F6, OR51E2, OSTN, P2RY2, PAFAH1B1, PALS1, PAQR5, PARS2, PCDH11X, PCSK1, PDGFA, PDGFRB, PDXK, PER3, PGLYRP4, PHB1, PHF10, PHF12, PINX1, PIP4K2C, PKDCC, PKIA, PKM, PLXDC1, POLE2, PPBP, PPIP5K1, PPP1CC, PPP1R14B, PPP3CB, PRKACA, PRKACB, PRKCB, PRKCD, PRKCE, PRKCQ, PSEN1, PSMB10, PSMD1, PTEN, PTGS2, PTK6, PTPN3, PTPRJ, PUS7, RAB6B, RAD21, RAD54L, RANGRF, RAPGEF2, RBPJ, RGS3, RHOJ, RIOK3, RNF149, RNF186, ROPN1, RP2, RPL27A, RPL7, RPS4X, RPS6, RPS6KA2, RPS7, RTN4R, S100B, SAV1, SCNN1G, SDF4, SENP6, SERBP1, SERPINA5, SFXN1, SHROOM2, SIX4, SLC12A2, SLC1A2, SLC25A12, SLC25A4, SLC30A4, SLC35B3, SMARCD1, SNCA, SNRPA, SPATC1L, SPDYE21, SPI1, SRD5A1, SUCLA2, SYT3, TAF1, TAF10, TAP2, TAX1BP3, TBX18, TCHH, TERF1, TESPA1, TIGAR, TINF2, TLR4, TLR7, TLR9, TMEM106B, TNNC1, TOR4A, TRAF3, TRARG1, TREM2, TRPV4, TUBB2B, UBQLN1, UCHL5, UGT1A1, USO1, USP46, UVSSA, VAPB, VIP, VPS35, WNT4, WNT5A, XK, YARS2, YTHDF1, ZC3H12C, ZDHHC18, ZFP36L1, ZFP41, ZMYND10, ZNF852, ZSCAN2
